Paper: PMC12486015
Gene lists read by software from the paper's tables and supplementary files (Rummagene). Names were converted to human gene symbols, whatever the organism studied; row order is not kept.

Column: thnov15p9447s1.pdf-0-PD-L2
Genes (18): IFNA2, IFNA16, IFNA6, IFNB1, PDCD1LG2, IFNK, IFNA13, IFNA21, IFNA8, IFNA1, IFNA4, IFNE, IFNA14, IFNA17, IFNA10, IFNA5, IFNA7, IFNW1
